Source: Rummagene, which extracts columns of genes from supplementary tables. Genes are given as human symbols even where the study used another organism, and not in the table's order.

Genes (1009): PSMB6, PSMA7, TRAF2, MRPS30, ECH1, DDX5, RAE1, MLLT11, UFM1, ITPA, SERF2, ATP5F1C, TNFRSF12A, SDC4, DCUN1D1, GSN, GALE, RPL5, BIRC6, WDR75, PELP1, SLC26A2, EXOSC5, GTF3C5, USP24, MED27, BLMH, DCAF5, TMEM106B, HNRNPH1, PSMB1, TRIM32, CCAR2, SH2B3, ZFAND6, RAB11B, RNF114, KLHL26, IFI44, RPL23, COPB2, UBE2M, SLC25A5, AHNAK, RPL24, RALYL, SACK1D, PPME1, DVL2, LMNB1, MDH2, OAS1, USP3, HSPA6, DRG1, TIMM50, CTNNA1, MGST3, TBC1D15, MED16, MACROH2A1, ZPR1, TCP1, NACA, UCHL1, IFI16, PFKL, TELO2, TRIM22, HERC1, SLFN5, ADAR, USP15, SCAF1, WDR3, HPRT1, VIM, COPA, DCXR, YOD1, MYD88, RHOT2, LAMTOR1, KTI12, RABGEF1, FDPS, AXL, NDFIP2, SMN1, ANKRD13A, ANKRD1, TMEM165, SUMO2, NDUFA1, MOCOS, COMT, RAD18, SLC7A1, NUP88, TSEN34, KPNB1, PCBP4, CACYBP, NDUFA8, TIMM9, CORO7, YME1L1, DUSP10, CSRP1, AKAP12, MRPL21, EPHA2, SPTLC1, CD74, PHLDA2, DLST, LRATD2, PFN2, HSP90AB1, GINS1, ERBB3, FAU, ZC3HC1, TBCA, UBFD1, TYMS, RPS20, ATOX1, CCDC71L, POLR2B, CDK5, CAV1, RTL8C, GEMIN4, UBE2T, TUBB6, PFN1, DHX15, ALG1, HNRNPA2B1, RPS14, ITM2C, PFAS, LMAN1, PCBP1, METTL13, COX6C, SPATS2L, BOLA2B, SEPTIN11, DUSP4, PPDPF, POLR2E, ABHD17C, FABP5, VCPIP1, CUL1, ELAVL2, CRIPT, NARS1, NBAS, SND1, CLUH, POMP, SYTL5, TARS1, POLD1, SRM, LCMT2, SORD, SLC38A2, USP11, PSME3, COPS7A, DMWD, IGF2BP3, ROS1, CDC45, COG4, BTF3, COPS6, NIBAN2, LUZP1, VARS1, NEDD8, NOCT, EIF4A1, MPDZ, TUBB3, PHLDA1, SLC30A1, CUEDC2, PHB2, PPP1R15B, PSMD6, HSPA4, HNRNPF, CAPN15, HAUS6, TP53RK, LYPLA2, MAP1S, ASCC3, NR4A1, DHX33, AMOTL2, ZSWIM8, ACY1, ANXA1, DAP3, DDX1, CYP51A1, NANP, STUB1, GSDME, YWHAE, BRAP, PSMD10, POLR2G, ZNRD2, GANAB, CTPS1, DNAJC7, RUVBL2, TMEM33, OLA1, ITCH, AARS1, GMPPA, XPO5, XAB2, RCC2, USP14, HACD2, CCT8, THUMPD3, EIF4G2, UBA3, PRDX1, EDRF1, OSBPL10, ENO1, SGTA, HNRNPDL, ACSL4, TMCO1, ARCN1, COXFA4, STIP1, HSPH1, CFL1, SNAP47, HTATIP2, FSCN1, CIAO1, TUBB, PPP2R2A, TRMT6, SCP2, AMOTL1, TKT, ALDH1A3, NUP62, PFKP, GDI1, PTPN23, LAS1L, RNPEP, RPL28, ARPC3, IQGAP1, EPRS1, TOR1AIP1, CLNS1A, FBXO3, EIF3K, RPS27, FHL3, WARS1, SPART, PCLAF, STX7, BAG2, CUEDC1, USO1, RAB3GAP2, ALDH16A1, METAP2, ATP6V0D1, NUP133, ARF6, PDCD5, PPAT, UBE2K, TARDBP, UCK2, AP3S1, RARS1, FARP1, DAG1, SRSF3, IPO9, GTSF1, SBDS, NUP188, NDUFB10, POLR2L, ATP5PB, SKIC2, ABCE1, WWP1, HMCES, RIC8A, RAN, NES, UBR1, MARCKS, CCT7, HNRNPK, SNX6, STAT6, GNL3L, RAB7A, NTMT1, BTBD10, SKP1, HSPA9, CSTF1, XRCC6, PICALM, LASP1, PPIA, PPP2CB, MBLAC2, SLC27A4, LPCAT2, ITPRID2, UHRF1, TNS3, TRIM56, IGF2BP2, ARAP3, PNPT1, RNH1, ANP32E, TUBB2A, TTLL12, AURKB, CPOX, WDR74, CNP, DCTN3, HMGB1, SNTB2, TRMT112, SNRPB2, EDF1, ZFP36L2, DDX3X, UQCRC2, CORO1C, HSPB1, TPD52L2, KDM5B, CHMP1B, QRICH1, RPL3, DDX20, HMGCS1, SCO2, SEC13, UBXN1, NOP58, MAPRE1, MTMR14, GNG2, G3BP1, H2AC21, EEF2, UMPS, PTGES2, PAICS, UBASH3B, NUP155, CDC42, CHAC1, HK2, GABARAPL2, GSDMD, ICAM1, NDUFAF2, DTYMK, TCAF1, IPO7, COX6B1, MUTYH, AHR, H1-1, FADS1, SLC25A4, NGLY1, ATP13A1, IREB2, TSPAN10, PDCD6IP, GOLGA7, BZW1, GGA3, EHD4, TRIM25, DIMT1, DYNC1H1, PTPN9, LAP3, TMA7, CALCOCO2, STK10, SNU13, ANXA2, PSMC2, REXO2, PRPF8, IPO5, EIF3L, TPD52, SF3B3, JOSD1, RPS3A, NDUFS1, NQO1, PCM1, PDXDC1, CHCHD3, RPSA, EIF2A, UPF1, S100A6, RAB11FIP5, TIMP3, UBE2V2, MYBBP1A, PSMA1, RPL10A, PIK3R4, RBM14, COPS3, HMOX1, DTX3L, TOM1L1, FAF2, LEO1, PABPC1, FTH1, IL7R, PTDSS1, CLINT1, COA7, SCAF11, SPCS1, FUBP3, MELK, XIAP, SMC3, PSMA6, UBA6, TOLLIP, ATP6V1A, UBXN6, PGK1, FHL2, NECTIN1, PSMD2, RAB10, PRAME, NSUN2, EZR, CSPG4, SHMT2, UTP18, HUWE1, GAK, CYRIB, CDK1, STX5, KIF2C, PDE12, NAMPT, FEN1, CNN3, CDC20, FKBP1A, EIF3H, PRPF19, BABAM1, UBE2S, NAP1L4, HSD17B12, PSMC3, ABCC1, EIF2S1, PDE1C, ANKRD52, OPTN, SEC23IP, SF3B1, DCBLD2, HNRNPL, SEC24C, CPSF2, PRKRA, MTR, CHUK, ELAVL1, AGPS, APOBEC3C, ANAPC7, MAT2A, APRT, KRT18, PYGL, STAT1, SSBP1, YWHAB, YWHAQ, CCT2, PDCD11, RFWD3, SCRN1, UBE2N, RAD21, RPL15, SOX5, WDR1, VCP, VAT1, PITPNA, CLIC1, APEX2, SMURF2, ATP5MG, CCT3, UBXN7, TUBB4B, RAB13, ZFAND2A, EIF3D, POLR1D, PSMD14, FARSA, UBE2D3, SERPINE2, DSTN, NOP56, PEX19, DAGLB, TUFM, TRIM44, DHCR7, HTRA2, PMPCA, ARPC4, SH3BGRL3, FASN, GTF3C3, CCDC50, MSH6, IL1B, EXOSC6, CYFIP1, RPL11, METAP1, SNAP23, DSG2, ATIC, CSNK2B, GNL3, GNB4, LARS1, THADA, IFIT3, EPN2, RIN1, ADSS2, UBQLN1, CAPNS1, SLC1A5, UTP6, RETSAT, RNASEH2A, UBA1, HSD17B10, PLCXD1, TBCE, IL13RA2, DTL, ALDOA, GCN1, AKR1B1, UBE2E1, DDX6, DLD, MCM7, MRPL24, YWHAZ, PYGB, RDX, RABGGTA, AMMECR1, HDAC1, IGF2BP1, PTPN1, TNPO1, VDAC1, MKRN2, PARP10, VPS18, SSRP1, SRP14, ELP1, GTF2A2, RAB1A, MTMR6, RPL9, MYH9, SMU1, ZNHIT2, PSMC5, HMGA1, AUP1, ATP2A2, TIPRL, SFPQ, UBE2C, CARM1, CCND1, PARP4, C3orf38, RPLP0, DDX18, NUTF2, ARHGEF40, CRYZ, SLC20A1, PARP14, NUP205, DDB1, ILK, VDAC2, FAM162A, GAPDH, TOMM34, UQCRQ, PMVK, PSMB7, RFC5, NOSIP, GADD45A, RPL4, ADH5, ABCB7, LDHB, AASDHPPT, ITGA5, TRIM28, INPP5F, CPSF3, STEAP3, RHOG, BRCC3, PSAT1, PTRH2, CAP1, SQSTM1, EEF1A1, CHAMP1, RTCB, HNRNPH2, DUSP3, ARPC5L, AHCY, DIP2B, RAD23A, PPP1CA, IMPDH2, PIP5K1C, PSMC1, ASF1B, PCNA, FPGS, SRPK1, IMPA1, ACADM, SLC7A5, RPS24, EIF4A3, MGST1, SNX10, CNN2, OAS2, CDC123, SUPT5H, FNDC3B, PLIN2, ACSL3, EDC3, YBX1, PPM1G, AK2, RAD23B, RASA3, ADRM1, WDR77, MAPRE2, COX4I1, GART, ASNS, RPL7, OGA, GNB1, EXOC4, NCDN, MARCKSL1, SKIC3, MRI1, HNRNPA0, ASXL1, RHOA, LTN1, TRIM47, EIF2AK2, UBE4B, CCT6A, PITPNB, CYCS, EPS15, KIF20A, PJA2, MOCS3, ZFYVE16, KCTD5, DHPS, H3-3A, MFN2, MAGED1, MAGEA10, RPL7A, NONO, MMS19, GPRC5A, HSPA4L, TOM1L2, DDX39A, TNPO3, COG8, PFDN2, NLE1, UGDH, CPNE3, DAZAP1, TPR, RPS27A, PHGDH, AHDC1, EMG1, PLSCR1, TTYH3, TRIM65, MT2A, SMAD5, CUL5, BTG1, PKM, ERCC2, EXOSC2, WASHC4, USP33, CPXCR1, TRIM5, PELO, ARV1, SH3BGRL2, IDH1, FHOD1, GBE1, CCN1, PA2G4, PLRG1, PSMA5, ACTR2, ELOB, TTI2, MACROH2A2, TTC27, PRKAR1A, UACA, DHX9, PLIN3, TTI1, GSTP1, DTX2, PRPS1, NIP7, RPS7, POLD2, RSU1, CIP2A, TAGLN2, RPN1, ARMC6, GTF2H3, FNTB, DIABLO, ARIH2, RPS12, TRAFD1, CDC42SE1, GRSF1, OGT, MIX23, TXNL1, DIS3, NCOA7, PSMD8, RRM1, TUBA1C, TSR1, RPS15, EHD1, NUP37, WDR36, EIF3I, H2AX, CAD, MTFR1L, ZC3H7A, MX1, HLA-E, KCTD10, RPS10, S100A11, PSMD5, CCNYL1, RPS3, ARPC1B, TRAPPC4, TNPO2, PCID2, DUSP1, TMPO, GDI2, MDN1, HEATR1, ZFYVE28, PCBP2, NBR1, CCT5, ARIH1, ATP5F1B, MCM6, SRP72, ISG15, RGS2, RANBP1, NCAPD2, HELZ2, PPP2CA, TPT1, CSTF2T, COPS5, NSFL1C, COX14, HSPA8, RBCK1, UIMC1, TPI1, ILF2, DCUN1D5, PPP6C, PYCR2, TRUB2, PSMC6, RPP30, SAP18, NRP1, UCHL5, MVB12A, EIF2B3, LRWD1, NUP160, AAAS, IFIT1, SFXN1, KHSRP, HNRNPA1L2, ATAD1, ATP5F1A, PCNX3, TXNDC17, VPS16, CNDP2, TIMM17A, STRA6, RANBP2, SLFN11, DCAF13, PI4K2A, TK1, CDK2, GMPS, TBL3, INTS7, RPS11, ISG20, EIF2S3, LGALS1, CLTC, SNX8, HLA-C, H1-5, KPNA6, H2BC13, RPL19, STOM, PGAM1, SLC19A1, CCT4, PSMD1, RPS9, CAPZA1, RRP12, HAX1, SAMHD1, PNP, TOM1, RPS5, PSMB3, PSMA2, ALAS1, RPS2, PPID, UNC13C, H1-0, MTHFD1, OTUD5, CDK6, RPLP2, KPNA2, CDC37, USP22, RNF167, DHRS1, PPP6R1, NOC2L, PSMB2, MIB1, UTP25, SYS1, EEF1G, RAB14, AIMP1, CKAP2, MAGED2, COPS7B, UAP1, BIRC2, OAT, THTPA, IFT70A, MYO1B, NAA15, PLAA, RACK1, KLHL21, OTUD7B, OAS3, CAPN2, WDR82, PSMB4, HGS, MMADHC, PAPSS1, VPS26B, UBE2L3, EIF3E, ORC1, NUFIP2, PRKDC, IFRD2, PSMA4, RCL1, ID1, SLC52A2, TECR, STX12, CHMP2A, APEH, ABR, ETNK1, RBM4, FKBP8, RPL30, FANCI, BRAT1, PDLIM7, XRCC5, AIP, TRA2B, MSN, CAVIN1
Column: ncomms14449-s3.xlsx-G9_treatment_Ubi-Scan-Unnamed_4
Caption: Supplementary Data 2Ubiscan data (sorted by Maximal Correlation of Variance; CV < 50) post 6 hours of 2.5 µM G9 treatment in a melanoma cells (Excel file) . Column entries and definitions are as described in Supplementary Data File 1

Genes (873): NIP7, CIP2A, ISG15, IPO5, RPL3, NOSIP, IL7R, HSPA4L, BRAP, MED27, SSBP1, MSH6, BTG1, FEN1, CHCHD3, GTF3C3, DAP3, HK2, CDC42SE1, POLR2L, STEAP3, PPP2CB, IREB2, COXFA4, SH3BGRL3, UBA1, UMPS, ARF6, POMP, LRATD2, RASA3, RARS1, PPME1, COPS5, DLST, GEMIN4, TXNDC17, ZC3H7A, NDUFA1, IDH1, NGLY1, ITPRID2, PSMB2, VPS18, STAT1, CSRP1, ARIH2, ADRM1, XAB2, TXNL1, CAVIN1, ANXA2, IGF2BP3, PDE1C, SND1, NONO, ERBB3, TTC27, VDAC2, MLLT11, PDXDC1, KDM5B, NQO1, MOCOS, COPB2, OTUD5, SSRP1, EIF3I, UTP6, RPLP2, CALCOCO2, IL13RA2, EPS15, USP33, HSPA6, ICAM1, WDR75, PCM1, HNRNPA1L2, PARP10, DIS3, COMT, RPL4, STOM, APOBEC3C, APRT, UBE2V2, ZSWIM8, LAS1L, STX12, SLC25A4, APEX2, TRA2B, OAS1, FASN, TKT, BZW1, FKBP8, DMWD, UTP18, ATP2A2, PSMD8, NUP155, FNDC3B, CNDP2, PGK1, RPS2, DIP2B, CHAC1, RAD23B, CCT7, GANAB, RPS10, GSDMD, WDR77, PSMD2, TOM1, PAPSS1, TOR1AIP1, CCND1, SKIC2, UNC13C, RRM1, MYO1B, AKR1B1, PSMA2, HSP90AB1, CDC45, STAT6, FABP5, UFM1, VDAC1, GAPDH, HMGB1, UQCRQ, RCL1, SPART, TPD52L2, BTBD10, PGAM1, CSTF2T, ATP5F1C, PSMB1, RETSAT, SQSTM1, CYFIP1, TIPRL, ARIH1, RPL5, MRPS30, RPS12, CNP, ACSL3, VPS26B, DDX1, LAP3, PSMA7, MYD88, PICALM, IMPA1, EXOSC5, DHX15, MTHFD1, CAPN15, DCXR, TRAPPC4, NEDD8, RAD21, FHOD1, MCM6, PDCD11, PFAS, SACK1D, UBXN7, CYCS, COPS6, IFI16, LDHB, PSMB7, TRIM47, ZFP36L2, STX7, MMS19, SNX6, NLE1, DHX33, RPS11, UBE2L3, SH3BGRL2, TRMT6, MARCKS, HSPA9, PHLDA1, TTI1, NDUFS1, NES, LASP1, TSEN34, MTR, SNAP23, STRA6, DAGLB, YOD1, LTN1, CCT8, KLHL26, IFIT1, POLR1D, RNPEP, CDK2, TRIM44, RPL19, TUBA1C, USP11, LMAN1, TRIM56, TMEM106B, SCRN1, ZFAND2A, ILF2, NSFL1C, DNAJC7, KPNA6, VPS16, CPNE3, RSU1, TOLLIP, LAMTOR1, HPRT1, BABAM1, HMOX1, PSMD10, GNL3, SAP18, IGF2BP1, IL1B, IFRD2, ATOX1, PMVK, AARS1, ATAD1, PHGDH, SKP1, SF3B3, TPI1, OAS3, RPP30, GBE1, PTPN23, PCBP4, GAK, KTI12, SLC27A4, TMA7, TPD52, SLFN5, SBDS, RAD23A, SYTL5, TIMM50, UBE4B, UBE2C, ABCB7, PCID2, DAG1, NAMPT, WDR1, ARMC6, PTPN1, DRG1, ASXL1, PELP1, METTL13, MSN, SLC7A5, SOX5, OSBPL10, DCUN1D1, RPS3, MX1, ARPC4, PFDN2, ARPC5L, LYPLA2, ADSS2, REXO2, COPA, ALDOA, PDE12, TSR1, TRIM22, PSMD14, BIRC2, TELO2, SNX10, UBXN6, PSMC1, ITPA, PSMC5, GMPS, VIM, PYCR2, DHPS, GDI1, PIK3R4, SPCS1, MOCS3, TMCO1, SPTLC1, EXOSC6, FARP1, INPP5F, SRPK1, WDR3, UBE2T, DDX6, QRICH1, SCP2, PTGES2, RPL7A, HSPH1, KCTD10, SLC20A1, AASDHPPT, CAPNS1, BRAT1, RPL15, UBE2D3, TIMM9, GSDME, RPS9, UTP25, GINS1, HSD17B10, TRAF2, TRIM5, ZPR1, WDR36, GDI2, UBE2N, LUZP1, PSMA1, COX6C, SCAF11, WDR82, KPNB1, APEH, GSN, PPP6C, RPL23, PPP6R1, OGA, KLHL21, AGPS, USP3, SH2B3, SLC1A5, VCPIP1, AMOTL2, RPS14, ELP1, TMEM33, FNTB, NDUFB10, ENO1, USP14, UGDH, NUP205, PARP14, CCAR2, CHMP1B, FADS1, RPN1, KIF20A, PDCD5, S100A6, CDK6, AHNAK, DDX3X, SLC38A2, TYMS, SDC4, TPT1, H1-1, GPRC5A, CPOX, CAP1, CARM1, RPL24, RALYL, ITCH, EIF2S1, AK2, XIAP, VAT1, PYGB, PSMB4, CTNNA1, DDX39A, DTYMK, MCM7, NUP62, AHDC1, JOSD1, TUBB, RAE1, RTCB, RNH1, GTF3C5, CPSF2, LEO1, PRDX1, DUSP3, BOLA2B, SCO2, HTATIP2, ATP5F1B, ALG1, MTMR14, OAT, NANP, RPL9, AIP, PRPF19, COX14, RPS20, SERPINE2, MBLAC2, EXOC4, GGA3, TSPAN10, HEATR1, KHSRP, RAD18, TRIM28, IFT70A, UAP1, SLC7A1, EIF2AK2, COG8, DDB1, CD74, ATIC, EMG1, CHAMP1, SNTB2, SRP14, CDK5, COPS3, NSUN2, DLD, CIAO1, ACY1, AAAS, ATP5F1A, CAD, NAA15, EDC3, NUP37, FUBP3, ANKRD13A, CLTC, RIC8A, DHCR7, PPP1CA, NUP133, H1-0, PLAA, PPID, PMPCA, SMU1, RPLP0, RPL30, CAPZA1, AHCY, THUMPD3, PFKP, WWP1, PKM, ACSL4, PPP2R2A, AUP1, HSD17B12, KRT18, RPS27, MAGED1, TUBB6, TRIM65, PAICS, SEC23IP, GNB1, CHMP2A, GABARAPL2, SERF2, EIF3D, PCNX3, CLIC1, COA7, IGF2BP2, UBE2M, HACD2, AKAP12, ASF1B, DCUN1D5, SNX8, DAZAP1, INTS7, BTF3, TARS1, PITPNB, STX5, S100A11, DTX3L, ASCC3, ABR, SFXN1, TRIM25, LPCAT2, RNF167, STIP1, DYNC1H1, UPF1, ASNS, MTFR1L, RDX, RPL7, MIX23, IPO7, SYS1, RBCK1, PCNA, MMADHC, ATP6V0D1, HSPA8, EDRF1, GNL3L, TBCE, SEC13, GTF2H3, H2AX, UCHL5, ANKRD52, TRAFD1, TECR, CSTF1, ATP6V1A, ID1, SF3B1, SGTA, TOMM34, TBL3, ALAS1, NTMT1, PTDSS1, RTL8C, DCAF13, OAS2, PYGL, ABCE1, SHMT2, ABCC1, CCN1, PDLIM7, VARS1, MT2A, ANP32E, SLC19A1, PRPF8, RABGEF1, EPRS1, KPNA2, NOP58, ABHD17C, UBA3, PIP5K1C, MRPL24, SLC52A2, MPDZ, DDX5, PSAT1, RAB11B, DDX18, TRIM32, UBA6, KCTD5, C3orf38, KIF2C, CKAP2, CDC123, PCLAF, ECH1, ETNK1, RRP12, TTI2, EHD1, RCC2, ARCN1, RPS27A, POLR2E, G3BP1, FBXO3, PJA2, PI4K2A, GNB4, MYH9, TP53RK, SMC3, OLA1, COX4I1, CUEDC2, SLC30A1, PSMA4, YBX1, MFN2, NDFIP2, NRP1, COPS7A, MELK, COPS7B, PSMC2, TUBB3, MIB1, PLIN2, SAMHD1, PPAT, DIABLO, TMEM165, CCT3, DDX20, COG4, MRPL21, ZNHIT2, ORC1, FAU, DCBLD2, PEX19, UHRF1, STUB1, TRUB2, PPM1G, LARS1, PFKL, TRMT112, THADA, FANCI, ITM2C, PLCXD1, THTPA, ITGA5, EIF4A3, CCT6A, BLMH, CUL1, SNAP47, SLFN11, TUBB4B, TUBB2A, CCT5, RUVBL2, WDR74, HUWE1, ADH5, CUL5, ISG20, OPTN, SUPT5H, RPS15, UACA, H1-5, ELOB, NAP1L4, HAX1, PPP2CA, ARPC1B, HLA-E, TNPO2, NUP188, ZFYVE28, AP3S1, RPL11, ILK, CYP51A1, HERC1, USP22, H3-3A, TPR, ADAR, HMGA1, DHRS1, SLC26A2, PSMB3, RPL28, GALE, PPIA, AMMECR1, PNPT1, VCP, ANXA1, MTMR6, NOCT, STK10, PPDPF, PSMB6, COX6B1, ALDH1A3, DHX9, UBASH3B, CCNYL1, CAV1, PSMD5, PARP4, UCK2, DVL2, RHOT2, CYRIB, PLRG1, ACADM, HTRA2, RFC5, TIMP3, WARS1, SLC25A5, GOLGA7, ERCC2, ALDH16A1, LGALS1, NDUFA8, PHLDA2, IQGAP1, RAN, CSPG4, CCT2, HDAC1, CUEDC1, PRKDC, IFIT3, RGS2, SRSF3, PTRH2, PRPS1, RPL10A, FHL3, RPS24, CTPS1, UCHL1, UIMC1, NACA, PSMA5, UBFD1, MACROH2A2, DUSP10, CDK1, ROS1, FHL2, TIMM17A, TTYH3, MDN1, IMPDH2, RBM14, FAF2, HAUS6, GMPPA, MGST3, NARS1, UQCRC2, UBE2S, MED16, ARAP3, PTPN9, NOP56, TUFM, SPATS2L, NOC2L, DUSP1, CRYZ, PELO, H2AC21, CHUK, ANKRD1, GCN1, PPP1R15B, ATP5MG, OGT, YME1L1, NUTF2, SKIC3, MRI1, EDF1, RFWD3, GART, DCAF5, POLD1, RPSA, IFI44, RP1, GSTP1, RBM4, MVB12A, TAGLN2, ZNRD2, RPS7, UBQLN1, SRP72, IPO9, UBXN1, ZC3HC1, DUSP4, GRSF1, EZR, CRIPT, NUP160, NUP88, GTSF1, NBR1, RAB3GAP2, WASHC4, HMCES, PITPNA, CPSF3, HELZ2, FPGS, MAGED2, PSME3, AMOTL1, RNF114, USP24, TBCA, MAT2A, POLR2B, MGST1, SORD, NCDN, PSMD1, EHD4, TOM1L2, FDPS, BIRC6, TNPO1, PRAME, MKRN2, RACK1, ELAVL2, MUTYH, AURKB, PSMA6, CLINT1, SUMO2, POLR2G, DTX2, CPXCR1, PSMD6, PLIN3, SMURF2, PLSCR1, POLD2, RPS5, MACROH2A1, SEPTIN11, LRWD1, RABGGTA, ATP5PB, HMGCS1, ARPC3, GTF2A2, MDH2, FKBP1A, FARSA, UBE2E1, ATP13A1, SNU13, LCMT2, UBR1, GADD45A
Column: ncomms14449-s3.xlsx-G9_treatment_Ubi-Scan-Unnamed_5; ncomms14449-s2.xlsx-shUsp9x_Ubi-Scan-Unnamed_5

Genes (1010): BAG2, LAMTOR1, AHDC1, IGF2BP3, ATP5MG, RPS3, LARS1, COA7, PITPNB, AUP1, IPO9, OSBPL10, PARP10, VPS16, PABPC1, DHCR7, NSUN2, CCT2, TNPO3, PELO, DIABLO, STAT6, SRM, EIF2S1, NDUFA8, USP11, SRSF3, OGA, INPP5F, ITCH, BIRC2, MAGEA10, HSPA4L, RAB14, PDCD6IP, NANP, TP53RK, CSTF2T, LYPLA2, IPO7, RTCB, TUBB2A, SRPK1, PTRH2, KPNA2, MIX23, RAD21, FAF2, TRIM65, METTL13, TSEN34, PYGL, TUFM, LPCAT2, NUP155, AIMP1, SUMO2, RPL7, RNPEP, COXFA4, FSCN1, SERPINE2, SLC27A4, H1-1, TOM1L1, UBE2M, UPF1, CHAC1, IGF2BP1, SH3BGRL3, HNRNPA0, MARCKSL1, CSTF1, POLR2L, PA2G4, ANXA2, ARPC5L, PFKP, RPL10A, MOCOS, SLC1A5, AASDHPPT, OTUD5, NBR1, ABCC1, MMS19, ECH1, TIPRL, CAVIN1, DDX20, SORD, IMPA1, CRYZ, HACD2, SLFN11, CACYBP, MYH9, GINS1, SPART, RAB11B, GNB4, RETSAT, FKBP1A, RARS1, CAV1, FAM162A, IFRD2, SMURF2, TXNDC17, DHX33, GBE1, RPL24, EIF2S3, RABGGTA, DCUN1D5, ERBB3, ASF1B, ATOX1, UBQLN1, GTSF1, UFM1, EEF2, EIF3H, HMGB1, UBE2N, RPS9, PPIA, YWHAZ, AMOTL1, TPT1, PRKDC, HERC1, MTHFD1, AGPS, NUP133, ZNHIT2, BRAT1, H1-0, PLRG1, FDPS, PITPNA, PPP2CB, EEF1G, HMGA1, TRMT6, CAPN15, RPS7, CCAR2, CIP2A, EDF1, ARIH2, SND1, CFL1, ITPRID2, DDX6, RRP12, ANKRD1, UBXN1, PIK3R4, ZFAND2A, FARP1, GABARAPL2, UBE2L3, RAN, FARSA, DNAJC7, ABCE1, TNPO1, YWHAQ, H2BC13, UBR1, YOD1, COX4I1, EEF1A1, HMGCS1, TSPAN10, UQCRC2, HNRNPA2B1, UGDH, MARCKS, CDC42SE1, RAB1A, ATP2A2, ALG1, IL1B, UCHL1, RANBP1, HLA-C, LGALS1, MAPRE2, HDAC1, UBASH3B, CLIC1, AKR1B1, RPS14, TPD52, USP14, PRAME, RPL11, SQSTM1, SUPT5H, EPRS1, RPP30, PRPS1, HMCES, CORO7, CDC45, GNG2, UBA3, GOLGA7, PHB2, SNAP47, GSTP1, SHMT2, GAK, CORO1C, ZPR1, AMOTL2, USP15, WDR82, LASP1, UTP18, GTF3C3, HEATR1, HNRNPDL, USP24, MDH2, BABAM1, SLC25A5, BIRC6, EIF2B3, SSRP1, ARPC1B, RBM14, NQO1, PPP1CA, LAP3, EZR, CUEDC1, EDC3, NUFIP2, PPME1, AP3S1, PRKRA, CCDC71L, TNS3, RCC2, DHRS1, MX1, ATP5F1C, CPXCR1, IFI16, LMAN1, CCDC50, TMEM165, VIM, PCBP4, SEPTIN11, TOM1L2, TOLLIP, WARS1, NUP62, ZC3H7A, OAS3, YME1L1, RTL8C, ITM2C, CSNK2B, SNU13, TRIM47, STUB1, SRP14, PYGB, NAP1L4, ABR, SCAF11, SCAF1, PTPN9, ANXA1, MAT2A, GALE, UQCRQ, FTH1, CNDP2, COPB2, SEC23IP, GDI2, IMPDH2, METAP2, PI4K2A, RBCK1, PSMD1, NUTF2, TELO2, HSD17B12, CCT8, IFIT3, COX6C, DSTN, ATP5F1B, APRT, COG8, ARIH1, HUWE1, PHGDH, DVL2, DHPS, TRUB2, GAPDH, SFXN1, HTATIP2, MRPS30, UNC13C, ISG15, SRP72, JOSD1, PTPN1, FADS1, SACK1D, NUP88, RPS11, TRAFD1, ACTR2, RFWD3, BRAP, NGLY1, UBFD1, TIMM17A, FBXO3, DAG1, AXL, GSN, SAP18, CLUH, PLIN2, CCND1, CPNE3, CCT4, MIB1, NOP56, DAP3, MUTYH, CHUK, ID1, BOLA2B, SNX10, CYP51A1, MED16, ETNK1, H2AX, WDR77, NIP7, TAGLN2, TTLL12, NEDD8, PSMD6, RFC5, ABCB7, PHLDA1, BTBD10, SLC7A5, OPTN, PSMA6, PRDX1, ALAS1, OTUD7B, NR4A1, CDC37, TNPO2, G3BP1, PEX19, PMPCA, RACK1, NUP160, CLINT1, OAT, CRIPT, SKP1, UCK2, RPL28, PRPF19, CSPG4, HNRNPH1, LDHB, FNDC3B, USP33, MED27, BZW1, CAPZA1, PTDSS1, PAPSS1, GCN1, PLIN3, CNP, RAD18, PCM1, YWHAE, VCP, GTF2A2, SMC3, MKRN2, TRIM56, KLHL26, ARAP3, RPS27A, POLR2B, TRMT112, PPP2CA, THTPA, ATP5PB, TRIM28, POLR2E, RHOT2, STK10, ANP32E, MTFR1L, TIMP3, IL7R, DAGLB, TRIM25, MVB12A, ARCN1, AMMECR1, MYO1B, PNP, PKM, SLC7A1, ITPA, CAPNS1, EIF4A1, SF3B1, DCXR, AHNAK, IFI44, CDC123, DCTN3, ITGA5, TBC1D15, VPS18, DYNC1H1, CCNYL1, GNB1, TCP1, NECTIN1, UACA, RPL4, SSBP1, CAD, THUMPD3, VAT1, TMCO1, ATP6V0D1, RPS10, GSDMD, METAP1, TYMS, YWHAB, NIBAN2, ROS1, UBE4B, RBM4, SLC26A2, UHRF1, TRIM5, ATP6V1A, TK1, PLSCR1, SNTB2, LMNB1, USP3, PPID, WDR1, BTF3, TRA2B, H3-3A, GNL3L, EIF3K, DUSP3, TPR, SLC20A1, MGST3, QRICH1, TNFRSF12A, ZNRD2, PYCR2, WDR36, MAP1S, PCID2, NOSIP, IFT70A, MAGED2, PFDN2, TUBB6, WDR74, PARP4, MT2A, PTPN23, PDCD11, DDX5, FPGS, DDB1, IREB2, RPS15, NUP37, NDUFAF2, EIF4A3, EIF3E, CHAMP1, EIF2A, AHCY, SYTL5, C3orf38, SYS1, VDAC1, SEC24C, MMADHC, USO1, NARS1, TMEM33, PARP14, TPI1, NUP188, RAB13, GRSF1, LRATD2, AK2, IFIT1, ATP13A1, MCM6, GGA3, PSMB3, CDK5, ALDOA, NACA, UAP1, RPL30, NSFL1C, NBAS, TXNL1, LCMT2, ASXL1, EXOSC2, CCT3, TUBA1C, TIMM50, COG4, MSN, TTYH3, RCL1, VDAC2, MYBBP1A, HNRNPF, NUP205, FASN, FHL2, GNL3, PSMD14, CKAP2, COMT, RPS12, USP22, PSMC3, RNASEH2A, COPS5, PDXDC1, ACSL3, GTF2H3, PMVK, SLC52A2, SF3B3, H1-5, TRIM32, PSMB6, VCPIP1, TOR1AIP1, RANBP2, STX7, AARS1, HNRNPK, NOCT, TIMM9, MDN1, TKT, EPHA2, MACROH2A1, SPTLC1, ORC1, KLHL21, UTP25, THADA, CYCS, PICALM, ELAVL1, HELZ2, AKAP12, NDUFA1, COPA, RPLP0, PSMC1, TRIM44, CLTC, RHOA, RPN1, HSPB1, ANAPC7, ARV1, MRPL24, PCNA, PPP1R15B, FHL3, XRCC5, DLST, HSPA4, DCAF13, HSPA8, RPL7A, EXOC4, CDK2, FANCI, PPAT, NOP58, TRAF2, WASHC4, RPS3A, TTI1, CDC42, UCHL5, TUBB4B, SPATS2L, MOCS3, ADH5, XPO1, HSPA6, SMAD5, SKIC3, COX6B1, LTN1, SMN1, NCDN, PRKAR1A, CDK1, VPS26B, TMA7, PSMB4, RNF167, GPRC5A, NOC2L, UBE2S, XPO5, STEAP3, ILF2, TARS1, S100A11, EPN2, SPCS1, FEN1, RUVBL2, KCTD10, PSMB2, PPP2R2A, RAB11FIP5, ALDH16A1, GEMIN4, UMPS, PSMA7, RIC8A, RPS24, TUBB, RPS5, DSG2, GANAB, TPD52L2, DLD, CALCOCO2, PPDPF, CNN3, CAPN2, HAX1, RALYL, SCP2, LAS1L, RASA3, SNRPB2, SLC30A1, RAB3GAP2, ASCC3, RDX, CHMP1B, HNRNPH2, STOM, DAZAP1, KIF2C, MFN2, DUSP4, DDX39A, ZFYVE16, IQGAP1, HNRNPL, OAS1, GADD45A, NDUFS1, CNN2, HSPH1, TTI2, HSPA9, LEO1, MACROH2A2, MTMR6, NRP1, PDCD5, RPLP2, PGK1, COPS3, SNAP23, TCAF1, CLNS1A, UBXN7, PSMA5, PLCXD1, HLA-E, SFPQ, STRA6, SLFN5, PCNX3, RRM1, ARF6, KPNB1, ELP1, NES, RAD23A, UBA1, CCT7, SKIC2, PCLAF, ACSL4, SLC38A2, UIMC1, GART, SH3BGRL2, DCUN1D1, PSMB1, PNPT1, PHLDA2, PSMA2, PSMD5, PELP1, ACY1, SAMHD1, VARS1, SDC4, DMWD, NDFIP2, MGST1, HNRNPA1L2, DIP2B, MAPRE1, PSMD2, PCBP1, DTX2, STIP1, ANKRD13A, ADAR, CHCHD3, RPS27, NTMT1, AURKB, KHSRP, MELK, PLAA, KTI12, ILK, MAGED1, CIAO1, GTF3C5, PIP5K1C, ARPC3, ARHGEF40, PFN1, WDR75, CARM1, ARMC6, RNH1, WDR3, RAB10, PCBP2, PSME3, PDLIM7, DCBLD2, EDRF1, MSH6, POLR1D, APEH, FABP5, RAB7A, EIF3I, DDX18, FUBP3, OAS2, DHX15, RNF114, SBDS, ICAM1, FHOD1, NCAPD2, HMOX1, REXO2, XIAP, TRIM22, EHD4, RPL15, MCM7, RPSA, SOX5, EPS15, CTNNA1, FAU, SNX8, GSDME, PFAS, RIN1, SLC25A4, KRT18, XAB2, MYD88, RPL23, SEC13, DHX9, POLD2, IDH1, RPL3, UBE2K, ATP5F1A, GMPS, SNX6, UBE2V2, NAA15, RHOG, INTS7, DIMT1, HSD17B10, BTG1, RPL9, HGS, PSMA1, UTP6, SMU1, TOM1, EIF3D, UBE2E1, BLMH, EMG1, TRAPPC4, YBX1, AIP, CPSF2, CCN1, CHMP2A, DTL, MTR, RPS2, ABHD17C, KCTD5, POLR2G, SCO2, TSR1, PSMC2, UBXN6, PPP6C, H2AC21, PGAM1, TBCA, UBA6, HPRT1, CYFIP1, DUSP1, CPSF3, OGT, ADRM1, NLE1, TMPO, APEX2, RPS20, ZFYVE28, MRPL21, PSAT1, ACADM, FNTB, DUSP10, COPS7B, HTRA2, NONO, CUL5, EHD1, PSMD10, TUBB3, EIF2AK2, CTPS1, UBE2D3, NAMPT, ZC3HC1, PDE12, POMP, SCRN1, MBLAC2, RPL5, EXOSC6, CDC20, IL13RA2, NDUFB10, PPM1G, ATAD1, CCT5, WWP1, STAT1, FKBP8, CD74, DTYMK, ENO1, PDE1C, CUEDC2, RAE1, CCT6A, BRCC3, STX12, ZFP36L2, UBE2C, HSP90AB1, GDI1, DRG1, TOMM34, CDK6, PAICS, APOBEC3C, PFKL, TARDBP, PSMD8, RPL19, ZSWIM8, ASNS, MLLT11, CYRIB, LUZP1, PFN2, KDM5B, ADSS2, KIF20A, KPNA6, RAD23B, DIS3, POLD1, S100A6, ANKRD52, SH2B3, RABGEF1, SERF2, AHR, ARPC4, RSU1, CAP1, SGTA, MRI1, COPS6, STX5, ATIC, ISG20, DDX1, PSMA4, UBE2T, TBCE, PTGES2, AAAS, TBL3, ELOB, PJA2, XRCC6, COX14, PSMC6, EXOSC5, CUL1, DCAF5, GMPPA, ELAVL2, EIF4G2, TECR, CPOX, MPDZ, OLA1, PRPF8, DDX3X, RGS2, ZFAND6, SLC19A1, ERCC2, PSMB7, HAUS6, IPO5, PSMC5, HK2, LRWD1, COPS7A, EIF3L, MTMR14, CSRP1, TTC27, NCOA7, TMEM106B, PPP6R1, IGF2BP2, ALDH1A3, DTX3L
Column: ncomms14449-s2.xlsx-shUsp9x_Ubi-Scan-Unnamed_4
Caption: Supplementary Data 1Ubiscan data (sorted by Maximum % Correlation of Variance; CV>50) of Usp9x knock down in a melanoma cell line (Excel file). The CV is given for replicate injections of the same sample and the lower the value, the closer the two intensities. The Fold Change is the relative fold-change between the integrated peak area of the experimental (numerator) and control (denominator) conditions and provides the overall quantitative results sorted by protein type highlighting only those sites that increase above 2.5-fold (GREEN) and those sites that decrease below -2.5-fold (RED). Max Intensity refers to peak intensities derived from duplicate analyses of replicate samples. Area or height designates the method of measurement of peptide peaks. The maximum % coefficient of variation (CV) is given for replicate injections of the same sample. Gene and protein name correspond to the gene name for the assigned protein. Site is the site of modification for the peptide assignment. Description is the FASTA database description of the protein entry. Accession is the UniProt accession number for the assigned protein. URL is the URL address for the PhosphoSitePlus web site for the protein assignment. Peptide is the amino acid sequence for the peptide assignment. Charge is the observed charge state for the identified peptide. Calculated m/z is the calculated, accurate mass-to-charge ratio of the identified peptide from the primary amino acid sequence and associated modifications. Count in Detailsis the number of times the designated modification site is represented from all peptide assignments. Average Retention Time (RT) is the corresponding apex average retention time of the parent ion from the MS channel of the raw LC-MS/MS data file for each peptide peak. Numbers listed under controls and shUsp9x refer to individual assessments of peak intensities from each sample

Genes (162): TSPAN10, THADA, TRMT6, ANKRD13A, RPS3, RPS3A, TPM1, HMGA1, TUBB, TRAPPC4, ARAP3, ARHGEF2, TMEM33, TTC27, PDCD11, ARHGEF40, GTF2A2, SKIC2, TRIM32, TRAF2, TMPO, MED16, TOM1L1, TPR, TUFM, TMEM106B, TRIM47, PSMC3, TRUB2, EPN1, TBC1D15, SRI, TRMT112, ARPC5L, CDK9, TNPO3, PELP1, IFT70A, IFI16, TPI1, ARIH1, TIPRL, TARDBP, SKIC3, TRIM44, PSMD10, PRKDC, PSMC2, PPID, RO60, ARV1, THUMPD3, ID1, ANKRD1, TSEN34, TIMM9, TECR, TBCA, TUBB6, CCND1, TUBA1C, TBL3, TXNDC17, PSMC1, STAT3, ARMC6, ARHGDIA, TARS1, OPTN, CAV1, TMCO1, DDX3X, TTYH3, YWHAZ, PSMA6, TNPO1, TKT, CSNK2B, TRIM56, MYBBP1A, TRAFD1, ARF6, TAP2, ASXL1, PSMC6, TYMS, PSMD4, HDAC1, TXNRD1, TTI1, AHR, TOM1, TUBB2A, DIP2B, TIMM17A, TSC2, DDX20, DHX9, TIMM50, TTLL12, KDM1A, TRIM25, TMA7, PRAME, TK1, TRIM28, FLNA, PARP10, ELOB, ARPC1B, EEF1D, TMEM165, TBCE, TAGLN2, ARPC4, TNPO2, UBXN7, DRG1, ARPC3, KCTD10, TPM2, NOC2L, TP53RK, TELO2, NUP62, THTPA, FAF1, DNMT1, TUBB4B, SUMO1, TSR1, TOMM34, ARHGEF1, DHX33, CPNE1, RUNX1, TOLLIP, TNS3, NPM1, ARIH2, TCP1, TIMP3, ARCN1, TRIM5, FHL2, HMGB1, TOR1AIP1, PARP14, AIP, TUBB3, HMGA2, PSMC5, TPD52L2, TPT1, TXNL1, TOM1L2, TNFRSF12A, TTI2, TRIM65, TPD52, TRIM22, TRA2B
Column: ncomms14449-s4.xlsx-Sheet1-Gene_Name
Caption: Supplementary Data 3Fold changes and lysine position(s) ubiquitinated in proteins in common with the biological process of transcription factor complexes post Usp9x knock down in melanoma cells. GO Term number GO:0005667 (Excel file). Selected protein entries from Supplementary Data File 1 altered by Usp9x knockdown that function within transcription factor complexes are denoted. Entries are sorted by Max % CV. Column definitions are as reported in Supplementary Data File 1

Genes (32): SQSTM1, MYH9, MAGED1, SUMO2, NEDD8, HUWE1, UBXN1, ZNRD2, TCP1, UBQLN1, BIRC2, UBE2L3, ITCH, MCL1, EPN1, UBXN7, CCT4, UBE4B, TTLL12, USP34, MIB1, UBE2C, SMN1, DCXR, AHCYL1, ELP1, PI4K2A, UFM1, PSMA4, PSMB4, SEC24C, UBE2V2
Column: ncomms14449-s8.xlsx-Sheet1-Supplementary_Data_File_7_Fold_changes_and_lysine_position_s_ubiquitinated_in_proteins_of_known_Usp9x_interactors_post_Usp9x_knock_down_in_melanoma_cells
Caption: Supplementary Data 7Fold changes and lysine position(s) ubiquitinated in proteins of known Usp9x interactors post Usp9x knock down in melanoma cells (Excel file). Proteins defined as Usp9x interactors or expressing a motif that promotes Usp9x interaction (Supplementary Data File 6) were compared to proteins whose ubiquitin content was altered by Usp9x knockdown (Supplementary data File 1). Those common to both files are highlighted

Paper: PMC5316860
